Gene lists read by software from the paper's tables and supplementary files (Rummagene). Names were converted to human gene symbols, whatever the organism studied; row order is not kept.

Genes (796): A1CF ABCA12 ABCB1 ABI1 ABL1 ABL2 ACKR3 ACP3 ACSL3 ACVR1 ACVR1B ACVR2A ADGRB1 ADGRV1 AFF1 AFF3 AHNAK AIM2 AJUBA AKAP9 AKR1C3 AKR1D1 AKT1 AKT3 ALB ALK AMER1 ANAPC1 ANKRD30A APC AR ARAF ARFGEF2 ARHGAP35 ARHGAP5 ARHGEF10 ARHGEF10L ARHGEF12 ARID1A ARID1B ARID2 ARID5B ARL16 ASXL1 ASXL2 ASXL3 ATF7IP ATG7 ATM ATP11A ATP2B4 ATP6V1B1 ATR ATRX AXIN1 AXIN2 B2M BACH1 BAP1 BAX BAZ2A BCL10 BCL11A BCL11B BCL2 BCL2L12 BCL6 BCL7A BCL9 BCL9L BCLAF1 BCOR BCORL1 BCR BDP1 BIRC3 BIRC6 BMPR1A BMPR2 BOD1L1 BRAF BRCA1 BRCA2 BRD4 BRD7 BRD8 BTG1 BTG2 BTK C3orf70 CACNA1B CACNA1D CAMTA1 CARD11 CARS1 CASP8 CASZ1 CBFA2T3 CBFB CBL CCDC6 CCDC66 CCDC73 CCDC91 CCND1 CCND2 CCND3 CCNQ CCR7 CD58 CD70 CD79B CDC27 CDC50A CDC73 CDH1 CDH10 CDH11 CDH9 CDK12 CDK4 CDK5RAP2 CDKN1A CDKN1B CDKN2A CDKN2C CDX2 CEBPA CENPE CFAP58 CHD2 CHD4 CHEK2 CHIT1 CHORDC1 CIC CIITA CLIP1 CLTC CLTCL1 CMTR2 CNBD1 CNOT3 CNOT9 COL1A1 CPEB3 CR1 CREBBP CRNKL1 CRTC1 CS CSF3R CTCF CTNNB1 CTNND1 CTNND2 CUL3 CUX1 CXCR4 CYLD CYP2C8 CYSLTR2 DAXX DAZAP1 DBR1 DCAF12L2 DCC DCSTAMP DDB2 DDX3X DDX6 DGCR8 DHX30 DHX9 DICER1 DIS3 DLC1 DLGAP2 DMWD DNAJB1 DNMT3A DOT1L DROSHA DTX1 DUSP16 DYRK1A EBF1 EEF1A1 EFTUD2 EGFR EGR2 EHD2 EIF1AX EIF3E EIF5B ELF3 ELF4 ELL ELN EMG1 EML4 ENPEP EOMES EP300 EPAS1 EPHA2 EPHA3 EPHA7 EPS15 EPS8 ERBB2 ERBB3 ERBB4 ERC1 ERCC2 ERCC3 ERF ERG ERICH6B ERRFI1 ESR1 ESRP1 ESRRA ETV4 ETV5 ETV6 EVI5L EWSR1 EXT2 EYS EZH2 FAM135B FAM174B FAM186A FAM86B2 FAM8A1 FANCA FANCC FANCD2 FANCF FAS FAT1 FAT2 FAT3 FAT4 FBLN1 FBN2 FBXO11 FBXW7 FGD5 FGFR1 FGFR2 FGFR3 FGFR4 FGFRL1 FH FHIT FLCN FLG FLT3 FLT3LG FLT4 FN1 FOXA1 FOXA2 FOXD4L1 FOXL2 FOXO1 FOXO3 FOXP1 FOXQ1 FRAS1 FRG1 FRMD4A FUBP1 GATA1 GATA2 GATA3 GLI1 GMPS GNA11 GNA13 GNAI2 GNAQ GNAS GPRIN2 GPS2 GRIN2A GTF2I H1-2 H3C2 H4C9 HEPH HERC2 HGF HIP1 HJURP HLA-A HLA-B HLA-DRB1 HMGCR HNF1A HNRNPA2B1 HNRNPM HOXA11 HOXC12 HOXC13 HOXD13 HRAS HRNR HS6ST1 HSP90AA1 HSP90AB1 HSPG2 HTRA2 ICE1 ID3 IDH1 IDH2 IFNAR1 IFNGR1 IGHMBP2 IGLL5 IKBKB IKZF1 IKZF3 IL6ST IL7R ING1 INMT INO80 IRAK1 IRF1 IRF4 IRF8 IRS4 ITGA6 ITGA8 JAK1 JAK2 JAK3 JMJD1C KANK3 KAT6A KAT6B KCNT2 KDM3B KDM5A KDM5C KDM6A KDR KEAP1 KEL KIF26B KIF5B KIFC1 KIT KLF3 KLF4 KLF5 KLHL36 KLHL6 KMT2A KMT2B KMT2C KMT2D KNTC1 KRAS L3MBTL3 LAMA1 LAMA2 LARP4B LATS1 LATS2 LDB1 LIFR LILRA3 LILRB1 LILRB4 LOX LPAR4 LPP LRIG3 LRP1B LRRC37A3 LRRTM4 LTB LTBP3 LY75-CD302 LZTR1 MAEA MAF MAGI2 MALT1 MAML2 MAP2 MAP2K1 MAP2K4 MAP2K7 MAP3K1 MAPK1 MARK2 MAX MB21D2 MBD6 MCF2 MCM3AP MDM2 MDM4 MDN1 MECOM MED12 MEF2B MEN1 MET MGA MIA2 MLLT1 MLLT3 MSH3 MSH6 MSI2 MSN MTCP1 MTMR1 MTOR MYB MYC MYCN MYD88 MYH11 MYH9 MYO5A NBEA NCOA1 NCOA2 NCOA6 NCOR1 NCOR2 NEFH NF1 NF2 NFATC2 NFE2L2 NFKB2 NFKBIA NFKBIE NIN NIPBL NKTR NKX2-1 NLRC5 NLRP5 NONO NOTCH1 NOTCH2 NPEPPS NPFFR2 NPM1 NPRL2 NRAS NRG1 NRK NRP1 NSD1 NSD2 NT5C3A NTRK1 NTRK3 NUDCD2 NUMA1 NUMBL NUP153 NUP210L NUP214 NUP93 NXF1 ODF2L P2RY8 PABPC1 PAK2 PALM2AKAP2 PARP4 PAX5 PBRM1 PCBP1 PCCA PCDH17 PCDH9 PCDHA3 PCMTD1 PCNT PDCD1LG2 PDE3A PDE4DIP PDGFRA PDGFRB PDPR PEG3 PFN1 PHF6 PHRF1 PIK3CA PIK3CB PIK3R1 PIM1 PJA2 PKHD1L1 PLAG1 PLCB1 PLCB4 PLCG1 PLXNA2 PML PMS2 PNPLA4 POLD1 POLE POLQ POLR2A POT1 POU2F2 PPM1D PPM1F PPP2R1A PPP3CA PPP6C PPT2 PRB4 PRDM1 PRDM2 PREX1 PREX2 PRF1 PRKAR1A PRKCB PRKCD PRKD2 PRR14 PRRX1 PRSS48 PRSS50 PSIP1 PSKH2 PTCH1 PTEN PTMA PTPN11 PTPN13 PTPN14 PTPN6 PTPRB PTPRC PTPRD PTPRK PTPRT QKI RABEP1 RAC1 RAD21 RAD54B RAF1 RALGDS RANBP2 RAP1GDS1 RARA RARS2 RASA1 RASA2 RB1 RBBP6 RBFOX1 RBFOX2 RBM10 RBM12 RBM15 RBM38 RBM39 RBM43 RBMX RECQL4 RECQL5 RELA RELN RET REV3L RGL3 RGPD3 RGS7 RHOA RHOB RHPN2 RIMS1 RIPK1 RNF152 RNF213 RNF43 RNF6 ROCK2 RPL10 RPL21 RPL22 RPL5 RPS3A RPS6KA3 RRAGC RRAS2 RRP36 RSPH10B2 RUNX1 RUNX1T1 RXRA SALL4 SATB1 SCN9A SDC4 SELPLG SEMA4D SEPTIN9 SET SETBP1 SETD1B SETD2 SETDB1 SF3B1 SF3B2 SFMBT2 SGK1 SH2B3 SHROOM3 SIN3A SIRPA SIX1 SLC45A3 SLIT1 SMAD2 SMAD3 SMAD4 SMARCA1 SMARCA2 SMARCA4 SMARCB1 SMARCD1 SMC1A SMO SMTNL2 SOCS1 SOHLH2 SON SOS1 SOX17 SOX21 SOX9 SP140 SPATA31E1 SPEN SPHKAP SPOP SPTAN1 SRGAP3 SRSF2 SSC5D STAG2 STAT3 STAT5B STAT6 STIL STK11 STRIP2 STRN SUSD2 SUZ12 TAF15 TAOK1 TBC1D5 TBL1XR1 TBX3 TCF12 TCF4 TCF7L1 TCF7L2 TCHH TCIRG1 TEAD3 TEC TENT5C TENT5D TET1 TET2 TEX13A TFAP4 TFG TGFBR2 TGIF1 THSD7B TLE1 TLL1 TMPRSS13 TMPRSS15 TMPRSS7 TNC TNFAIP3 TNFRSF10C TNFRSF11A TNFRSF14 TOP1 TOP2A TP53 TP53BP1 TP63 TPTE TPTE2 TRAF3 TRAK1 TRIM24 TRIM33 TRIM49C TRIP11 TRRAP TSC1 TSC2 TTK TYRO3 U2AF1 U2AF2 UBE2A UBE2D2 UBR5 UBXN11 UGT2B17 USH2A USP28 USP44 USP6 USP8 USP9X VAV1 VCF2 VCX VHL WAS WBP1 WDR45 WHR1 WNK1 WNK2 WNK4 WRN WT1 XPC XPO1 XYLT2 YLPM1 ZBTB16 ZBTB20 ZBTB7A ZBTB7B ZC3H12A ZC3H13 ZC3H18 ZC3H4 ZCRB1 ZEB1 ZFHX3 ZFHX4 ZFP36L1 ZFX ZIC4 ZKSCAN4 ZMYM3 ZNF107 ZNF14 ZNF148 ZNF165 ZNF208 ZNF233 ZNF234 ZNF280D ZNF292 ZNF429 ZNF430 ZNF479 ZNF521 ZNF608 ZNF626 ZNF680 ZNF721 ZNF750 ZNF780A ZNF804B ZNF814 ZNF93 ZNRF3 ZRSR2 ZXDB ZZEF1
Column: pone.0264025.s002.xlsx-S2-ENSTs_ScanFold-S2_Table_List_of_transcripts_scanned_using_ScanFold
Caption: to determine and download all Ensembl transcript identifiers (10,390 ENSTs) and sequences (Human GRCh38.p13) (**S2 Table**)  List of transcripts scanned using ScanFold.(XLSX)  Click here for additional data file

Genes (788): A1CF ABCA12 ABCB1 ABI1 ABL1 ABL2 ACKR3 ACP3 ACSL3 ACVR1 ACVR1B ACVR2A ADGRB1 ADGRV1 AFF1 AFF3 AHNAK AIM2 AJUBA AKAP9 AKR1C3 AKR1D1 AKT1 AKT3 ALB ALK AMER1 ANAPC1 ANKRD30A APC AR ARAF ARFGEF2 ARHGAP35 ARHGAP5 ARHGEF10 ARHGEF10L ARHGEF12 ARID1A ARID1B ARID2 ARID5B ARL16 ASXL1 ASXL2 ASXL3 ATF7IP ATG7 ATM ATP11A ATP2B4 ATP6V1B1 ATR ATRX AXIN1 AXIN2 B2M BACH1 BAP1 BAX BAZ2A BCL10 BCL11A BCL11B BCL2 BCL2L12 BCL6 BCL7A BCL9 BCL9L BCLAF1 BCOR BCORL1 BCR BDP1 BIRC3 BIRC6 BMPR1A BMPR2 BOD1L1 BRAF BRCA1 BRCA2 BRD4 BRD7 BRD8 BTG1 BTG2 BTK C3orf70 CACNA1B CACNA1D CAMTA1 CARD11 CARS1 CASP8 CASZ1 CBFA2T3 CBFB CBL CCDC6 CCDC66 CCDC73 CCDC91 CCND1 CCND2 CCND3 CCNQ CCR7 CD58 CD70 CD79B CDC27 CDC50A CDC73 CDH1 CDH10 CDH11 CDH9 CDK12 CDK4 CDK5RAP2 CDKN1A CDKN1B CDKN2A CDKN2C CDX2 CEBPA CENPE CFAP58 CHD2 CHD4 CHEK2 CHIT1 CHORDC1 CIC CIITA CLIP1 CLTC CLTCL1 CMTR2 CNBD1 CNOT3 CNOT9 COL1A1 CPEB3 CR1 CREBBP CRNKL1 CRTC1 CS CSF3R CTCF CTNNB1 CTNND1 CTNND2 CUL3 CUX1 CXCR4 CYLD CYP2C8 CYSLTR2 DAXX DAZAP1 DBR1 DCAF12L2 DCC DCSTAMP DDB2 DDX3X DDX6 DGCR8 DHX30 DHX9 DICER1 DIS3 DLC1 DLGAP2 DMWD DNAJB1 DNMT3A DOT1L DROSHA DTX1 DUSP16 DYRK1A EBF1 EEF1A1 EFTUD2 EGFR EGR2 EHD2 EIF1AX EIF3E EIF5B ELF3 ELF4 ELL ELN EMG1 EML4 ENPEP EOMES EP300 EPAS1 EPHA2 EPHA3 EPHA7 EPS15 EPS8 ERBB2 ERBB3 ERBB4 ERC1 ERCC2 ERCC3 ERF ERG ERICH6B ERRFI1 ESR1 ESRP1 ESRRA ETV4 ETV5 ETV6 EVI5L EWSR1 EXT2 EYS EZH2 FAM135B FAM174B FAM186A FAM86B2 FAM8A1 FANCA FANCC FANCD2 FANCF FAS FAT1 FAT2 FAT3 FAT4 FBLN1 FBN2 FBXO11 FBXW7 FGD5 FGFR1 FGFR2 FGFR3 FGFR4 FGFRL1 FH FHIT FLCN FLG FLT3 FLT3LG FLT4 FN1 FOXA1 FOXA2 FOXL2 FOXO1 FOXO3 FOXP1 FOXQ1 FRAS1 FRG1 FRMD4A FUBP1 GATA1 GATA2 GATA3 GLI1 GMPS GNA11 GNA13 GNAI2 GNAQ GNAS GPRIN2 GPS2 GRIN2A GTF2I H1-2 H3C2 H4C9 HEPH HERC2 HGF HIP1 HJURP HLA-B HLA-DRB1 HMGCR HNF1A HNRNPA2B1 HNRNPM HOXA11 HOXC12 HOXC13 HOXD13 HRAS HRNR HS6ST1 HSP90AA1 HSP90AB1 HSPG2 HTRA2 ICE1 ID3 IDH1 IDH2 IFNAR1 IFNGR1 IGHMBP2 IGLL5 IKBKB IKZF1 IKZF3 IL6ST IL7R ING1 INMT INO80 IRAK1 IRF1 IRF4 IRF8 IRS4 ITGA6 ITGA8 JAK1 JAK2 JAK3 JMJD1C KANK3 KAT6A KAT6B KCNT2 KDM3B KDM5A KDM5C KDM6A KDR KEAP1 KEL KIF26B KIF5B KIFC1 KIT KLF3 KLF4 KLF5 KLHL36 KLHL6 KMT2A KMT2B KMT2C KMT2D KNTC1 KRAS L3MBTL3 LAMA1 LAMA2 LARP4B LATS1 LATS2 LDB1 LIFR LILRA3 LILRB1 LILRB4 LOX LPAR4 LPP LRIG3 LRP1B LRRC37A3 LRRTM4 LTB LTBP3 LZTR1 MAEA MAF MAGI2 MALT1 MAML2 MAP2 MAP2K1 MAP2K4 MAP2K7 MAP3K1 MAPK1 MARK2 MAX MB21D2 MBD6 MCF2 MCM3AP MDM2 MDM4 MDN1 MECOM MED12 MEF2B MEN1 MET MGA MIA2 MLLT1 MLLT3 MSH3 MSH6 MSI2 MSN MTCP1 MTMR1 MTOR MYB MYC MYCN MYD88 MYH11 MYH9 MYO5A NBEA NCOA1 NCOA2 NCOA6 NCOR1 NCOR2 NEBL NEFH NF1 NF2 NFATC2 NFE2L2 NFKB2 NFKBIA NFKBIE NIN NIPBL NKTR NKX2-1 NLRC5 NLRP5 NONO NOTCH1 NOTCH2 NPEPPS NPFFR2 NPM1 NPRL2 NRAS NRG1 NRK NRP1 NSD1 NSD2 NT5C3A NTRK1 NTRK3 NUDCD2 NUMA1 NUMBL NUP153 NUP210L NUP214 NUP93 NXF1 ODF2L P2RY8 PABPC1 PAK2 PALM2AKAP2 PARP4 PAX5 PBRM1 PCBP1 PCCA PCDH17 PCDH9 PCDHA3 PCMTD1 PCNT PDCD1LG2 PDE3A PDE4DIP PDGFRA PDGFRB PDPR PEG3 PFN1 PHF6 PHRF1 PIK3CA PIK3CB PIK3R1 PIM1 PJA2 PKHD1L1 PLAG1 PLCB1 PLCB4 PLCG1 PLXNA2 PML PMS2 PNPLA4 POLD1 POLE POLQ POLR2A POT1 POU2F2 PPM1D PPM1F PPP2R1A PPP3CA PPP6C PPT2 PRDM1 PRDM2 PREX1 PREX2 PRF1 PRKAR1A PRKCB PRKCD PRKD2 PRR14 PRRX1 PRSS48 PRSS50 PSIP1 PSKH2 PTCH1 PTEN PTMA PTPN11 PTPN13 PTPN14 PTPN6 PTPRB PTPRC PTPRD PTPRK PTPRT QKI RABEP1 RAC1 RAD21 RAD54B RAF1 RALGDS RANBP2 RAP1GDS1 RARA RARS2 RASA1 RASA2 RB1 RBBP6 RBFOX1 RBFOX2 RBM10 RBM12 RBM15 RBM38 RBM39 RBM43 RBMX RECQL4 RECQL5 RELA RELN RET REV3L RGL3 RGS7 RHOA RHOB RHPN2 RIMS1 RIPK1 RNF152 RNF213 RNF43 RNF6 ROCK2 RPL10 RPL21 RPL22 RPL5 RPS3A RPS6KA3 RRAGC RRAS2 RRP36 RSPH10B2 RUNX1 RUNX1T1 RXRA SALL4 SATB1 SCN9A SDC4 SELPLG SEMA4D SEPTIN9 SET SETBP1 SETD1B SETD2 SETDB1 SF3B1 SF3B2 SFMBT2 SGK1 SH2B3 SHROOM3 SIN3A SIRPA SIX1 SLC45A3 SLIT1 SMAD2 SMAD3 SMAD4 SMARCA1 SMARCA2 SMARCA4 SMARCB1 SMARCD1 SMC1A SMO SMTNL2 SOCS1 SOHLH2 SON SOS1 SOX17 SOX21 SOX9 SP140 SPATA31E1 SPEN SPHKAP SPOP SPTAN1 SRGAP3 SRSF2 SSC5D STAG2 STAT3 STAT5B STAT6 STIL STK11 STRIP2 STRN SUSD2 SUZ12 TAF15 TAOK1 TBC1D5 TBL1XR1 TBX3 TCF12 TCF4 TCF7L1 TCF7L2 TCHH TCIRG1 TEAD3 TEC TENT5C TENT5D TET1 TET2 TEX13A TFAP4 TFG TGFBR2 TGIF1 THSD7B TLE1 TLL1 TMPRSS13 TMPRSS15 TMPRSS7 TNC TNFAIP3 TNFRSF10C TNFRSF11A TNFRSF14 TOP1 TOP2A TP53 TP53BP1 TP63 TPTE TPTE2 TRAF3 TRAK1 TRIM24 TRIM33 TRIP11 TRRAP TSC1 TSC2 TTK TYRO3 U2AF1 U2AF2 UBE2A UBE2D2 UBR5 UBXN11 UGT2B17 USH2A USP28 USP44 USP6 USP8 USP9X VAV1 VCF2 VHL WAS WBP1 WDR45 WHR1 WNK1 WNK2 WNK4 WRN WT1 XPC XPO1 XYLT2 YLPM1 ZBTB16 ZBTB20 ZBTB7A ZBTB7B ZC3H12A ZC3H13 ZC3H18 ZC3H4 ZCRB1 ZEB1 ZFHX3 ZFHX4 ZFP36L1 ZFX ZIC4 ZKSCAN4 ZMYM3 ZNF107 ZNF14 ZNF148 ZNF165 ZNF233 ZNF234 ZNF280D ZNF292 ZNF429 ZNF430 ZNF479 ZNF521 ZNF608 ZNF680 ZNF721 ZNF750 ZNF780A ZNF804B ZNF814 ZNF93 ZNRF3 ZRSR2 ZXDB ZZEF1
Column: pone.0264025.s008.txt--gene_name; pone.0264025.s008.txt--name
Caption: in the header–a high-confidence set of structures that contain covarying base pairs was identified (**S8 Table**)  Z-score ≤ -1 predicted structures after CMbuilder analysis with numbers of expected (± standard deviation) and observed covarying base pairs and associated Zcm score.(TXT)  Click here for additional data file

Genes (797): A1CF ABCA12 ABCB1 ABI1 ABL1 ABL2 ACKR3 ACP3 ACSL3 ACVR1 ACVR1B ACVR2A ADGRB1 ADGRV1 AFF1 AFF3 AHNAK AIM2 AJUBA AKAP9 AKR1C3 AKR1D1 AKT1 AKT3 ALB ALK AMER1 ANAPC1 ANKRD30A APC AR ARAF ARFGEF2 ARHGAP35 ARHGAP5 ARHGEF10 ARHGEF10L ARHGEF12 ARID1A ARID1B ARID2 ARID5B ARL16 ASXL1 ASXL2 ASXL3 ATF7IP ATG7 ATM ATP11A ATP2B4 ATP6V1B1 ATR ATRX AXIN1 AXIN2 B2M BACH1 BAP1 BAX BAZ2A BCL10 BCL11A BCL11B BCL2 BCL2L12 BCL6 BCL7A BCL9 BCL9L BCLAF1 BCOR BCORL1 BCR BDP1 BIRC3 BIRC6 BMPR1A BMPR2 BOD1L1 BRAF BRCA1 BRCA2 BRD4 BRD7 BRD8 BTG1 BTG2 BTK C3orf70 CACNA1B CACNA1D CAMTA1 CARD11 CARS1 CASP8 CASZ1 CBFA2T3 CBFB CBL CCDC6 CCDC66 CCDC73 CCDC91 CCND1 CCND2 CCND3 CCNQ CCR7 CD58 CD70 CD79B CDC27 CDC50A CDC73 CDH1 CDH10 CDH11 CDH9 CDK12 CDK4 CDK5RAP2 CDKN1A CDKN1B CDKN2A CDKN2C CDX2 CEBPA CENPE CFAP58 CHD2 CHD4 CHEK2 CHIT1 CHORDC1 CIC CIITA CLIP1 CLTC CLTCL1 CMTR2 CNBD1 CNOT3 CNOT9 COL1A1 CPEB3 CR1 CREBBP CRNKL1 CRTC1 CS CSF3R CTCF CTNNB1 CTNND1 CTNND2 CUL3 CUX1 CXCR4 CYLD CYP2C8 CYSLTR2 DAXX DAZAP1 DBR1 DCAF12L2 DCC DCSTAMP DDB2 DDX3X DDX6 DGCR8 DHX30 DHX9 DICER1 DIS3 DLC1 DLGAP2 DMWD DNAJB1 DNMT3A DOT1L DROSHA DTX1 DUSP16 DYRK1A EBF1 EEF1A1 EFTUD2 EGFR EGR2 EHD2 EIF1AX EIF3E EIF5B ELF3 ELF4 ELL ELN EMG1 EML4 ENPEP EOMES EP300 EPAS1 EPHA2 EPHA3 EPHA7 EPS15 EPS8 ERBB2 ERBB3 ERBB4 ERC1 ERCC2 ERCC3 ERF ERG ERICH6B ERRFI1 ESR1 ESRP1 ESRRA ETV4 ETV5 ETV6 EVI5L EWSR1 EXT2 EYS EZH2 FAM135B FAM174B FAM186A FAM86B2 FAM8A1 FANCA FANCC FANCD2 FANCF FAS FAT1 FAT2 FAT3 FAT4 FBLN1 FBN2 FBXO11 FBXW7 FGD5 FGFR1 FGFR2 FGFR3 FGFR4 FGFRL1 FH FHIT FLCN FLG FLT3 FLT3LG FLT4 FN1 FOXA1 FOXA2 FOXD4L1 FOXL2 FOXO1 FOXO3 FOXP1 FOXQ1 FRAS1 FRG1 FRMD4A FUBP1 GATA1 GATA2 GATA3 GLI1 GMPS GNA11 GNA13 GNAI2 GNAQ GNAS GPRIN2 GPS2 GRIN2A GTF2I H1-2 H3C2 H4C9 HEPH HERC2 HGF HIP1 HJURP HLA-A HLA-B HLA-DRB1 HMGCR HNF1A HNRNPA2B1 HNRNPM HOXA11 HOXC12 HOXC13 HOXD13 HRAS HRNR HS6ST1 HSP90AA1 HSP90AB1 HSPG2 HTRA2 ICE1 ID3 IDH1 IDH2 IFNAR1 IFNGR1 IGHMBP2 IGLL5 IKBKB IKZF1 IKZF3 IL6ST IL7R ING1 INMT INO80 IRAK1 IRF1 IRF4 IRF8 IRS4 ITGA6 ITGA8 JAK1 JAK2 JAK3 JMJD1C KANK3 KAT6A KAT6B KCNT2 KDM3B KDM5A KDM5C KDM6A KDR KEAP1 KEL KIF26B KIF5B KIFC1 KIT KLF3 KLF4 KLF5 KLHL36 KLHL6 KMT2A KMT2B KMT2C KMT2D KNTC1 KRAS L3MBTL3 LAMA1 LAMA2 LARP4B LATS1 LATS2 LDB1 LIFR LILRA3 LILRB1 LILRB4 LOX LPAR4 LPP LRIG3 LRP1B LRRC37A3 LRRTM4 LTB LTBP3 LY75-CD302 LZTR1 MAEA MAF MAGI2 MALT1 MAML2 MAP2 MAP2K1 MAP2K4 MAP2K7 MAP3K1 MAPK1 MARK2 MAX MB21D2 MBD6 MCF2 MCM3AP MDM2 MDM4 MDN1 MECOM MED12 MEF2B MEN1 MET MGA MIA2 MLLT1 MLLT3 MSH3 MSH6 MSI2 MSN MTCP1 MTMR1 MTOR MYB MYC MYCN MYD88 MYH11 MYH9 MYO5A NBEA NCOA1 NCOA2 NCOA6 NCOR1 NCOR2 NEBL NEFH NF1 NF2 NFATC2 NFE2L2 NFKB2 NFKBIA NFKBIE NIN NIPBL NKTR NKX2-1 NLRC5 NLRP5 NONO NOTCH1 NOTCH2 NPEPPS NPFFR2 NPM1 NPRL2 NRAS NRG1 NRK NRP1 NSD1 NSD2 NT5C3A NTRK1 NTRK3 NUDCD2 NUMA1 NUMBL NUP153 NUP210L NUP214 NUP93 NXF1 ODF2L P2RY8 PABPC1 PAK2 PALM2AKAP2 PARP4 PAX5 PBRM1 PCBP1 PCCA PCDH17 PCDH9 PCDHA3 PCMTD1 PCNT PDCD1LG2 PDE3A PDE4DIP PDGFRA PDGFRB PDPR PEG3 PFN1 PHF6 PHRF1 PIK3CA PIK3CB PIK3R1 PIM1 PJA2 PKHD1L1 PLAG1 PLCB1 PLCB4 PLCG1 PLXNA2 PML PMS2 PNPLA4 POLD1 POLE POLQ POLR2A POT1 POU2F2 PPM1D PPM1F PPP2R1A PPP3CA PPP6C PPT2 PRB4 PRDM1 PRDM2 PREX1 PREX2 PRF1 PRKAR1A PRKCB PRKCD PRKD2 PRR14 PRRX1 PRSS48 PRSS50 PSIP1 PSKH2 PTCH1 PTEN PTMA PTPN11 PTPN13 PTPN14 PTPN6 PTPRB PTPRC PTPRD PTPRK PTPRT QKI RABEP1 RAC1 RAD21 RAD54B RAF1 RALGDS RANBP2 RAP1GDS1 RARA RARS2 RASA1 RASA2 RB1 RBBP6 RBFOX1 RBFOX2 RBM10 RBM12 RBM15 RBM38 RBM39 RBM43 RBMX RECQL4 RECQL5 RELA RELN RET REV3L RGL3 RGPD3 RGS7 RHOA RHOB RHPN2 RIMS1 RIPK1 RNF152 RNF213 RNF43 RNF6 ROCK2 RPL10 RPL21 RPL22 RPL5 RPS3A RPS6KA3 RRAGC RRAS2 RRP36 RSPH10B2 RUNX1 RUNX1T1 RXRA SALL4 SATB1 SCN9A SDC4 SELPLG SEMA4D SEPTIN9 SET SETBP1 SETD1B SETD2 SETDB1 SF3B1 SF3B2 SFMBT2 SGK1 SH2B3 SHROOM3 SIN3A SIRPA SIX1 SLC45A3 SLIT1 SMAD2 SMAD3 SMAD4 SMARCA1 SMARCA2 SMARCA4 SMARCB1 SMARCD1 SMC1A SMO SMTNL2 SOCS1 SOHLH2 SON SOS1 SOX17 SOX21 SOX9 SP140 SPATA31E1 SPEN SPHKAP SPOP SPTAN1 SRGAP3 SRSF2 SSC5D STAG2 STAT3 STAT5B STAT6 STIL STK11 STRIP2 STRN SUSD2 SUZ12 TAF15 TAOK1 TBC1D5 TBL1XR1 TBX3 TCF12 TCF4 TCF7L1 TCF7L2 TCHH TCIRG1 TEAD3 TEC TENT5C TENT5D TET1 TET2 TEX13A TFAP4 TFG TGFBR2 TGIF1 THSD7B TLE1 TLL1 TMPRSS13 TMPRSS15 TMPRSS7 TNC TNFAIP3 TNFRSF10C TNFRSF11A TNFRSF14 TOP1 TOP2A TP53 TP53BP1 TP63 TPTE TPTE2 TRAF3 TRAK1 TRIM24 TRIM33 TRIM49C TRIP11 TRRAP TSC1 TSC2 TTK TYRO3 U2AF1 U2AF2 UBE2A UBE2D2 UBR5 UBXN11 UGT2B17 USH2A USP28 USP44 USP6 USP8 USP9X VAV1 VCF2 VCX VHL WAS WBP1 WDR45 WHR1 WNK1 WNK2 WNK4 WRN WT1 XPC XPO1 XYLT2 YLPM1 ZBTB16 ZBTB20 ZBTB7A ZBTB7B ZC3H12A ZC3H13 ZC3H18 ZC3H4 ZCRB1 ZEB1 ZFHX3 ZFHX4 ZFP36L1 ZFX ZIC4 ZKSCAN4 ZMYM3 ZNF107 ZNF14 ZNF148 ZNF165 ZNF208 ZNF233 ZNF234 ZNF280D ZNF292 ZNF429 ZNF430 ZNF479 ZNF521 ZNF608 ZNF626 ZNF680 ZNF721 ZNF750 ZNF780A ZNF804B ZNF814 ZNF93 ZNRF3 ZRSR2 ZXDB ZZEF1
Column: pone.0264025.s006.txt--gene_name; pone.0264025.s005.txt--gene_name
Caption: least one nucleotide exhibiting an average z-score of < -1 after the initial scan (**S6 Table**)  Z-score ≤ -1 predicted structures for all MANE cancer driver transcripts.(TXT)  Click here for additional data file

Genes (414): A1CF ABCA12 ABCB1 ABL1 ABL2 ACKR3 ACP3 ACSL3 ACVR1 ACVR1B ADGRV1 AFF1 AFF3 AJUBA AKR1C3 AKT1 ALB AMER1 ANKRD30A APC AR ARAF ARFGEF2 ARHGEF10L ARID1A ARID1B ARID2 ARID5B ARL16 ASXL2 ATG7 ATP11A ATP6V1B1 ATR ATRX AXIN2 BAP1 BAZ2A BCL2L12 BCL7A BCL9L BCLAF1 BCR BDP1 BIRC6 BMPR1A BOD1L1 BRAF BRD7 BTG1 BTG2 BTK CACNA1B CACNA1D CAMTA1 CARD11 CASP8 CBL CCNQ CCR7 CD58 CD70 CD79B CDC27 CDC73 CDH1 CDK12 CDKN1A CDKN2A CDKN2C CDX2 CENPE CFAP58 CHD2 CHD4 CHEK2 CHIT1 CIC CIITA CLIP1 CLTC CMTR2 CNOT9 COL1A1 CS CSF3R CTCF CTNNB1 CTNND1 CYLD CYP2C8 CYSLTR2 DBR1 DDB2 DDX6 DHX30 DHX9 DICER1 DIS3 DLC1 DMWD DNAJB1 DROSHA DTX1 EBF1 EEF1A1 EFTUD2 EGFR EIF5B ELF3 ELF4 ELL EMG1 EOMES EPAS1 EPHA2 EPHA3 EPHA7 EPS15 ERBB2 ERBB3 ERBB4 ERCC2 ERG ERICH6B ERRFI1 ESR1 ETV4 FAM135B FAM186A FAM8A1 FANCA FANCD2 FAS FAT2 FAT3 FAT4 FBN2 FGFR1 FGFR2 FH FHIT FLG FLT3 FLT4 FOXA2 GATA1 GATA2 GLI1 GMPS GNA11 GNA13 GNAS GPS2 H3C2 H4C9 HEPH HERC2 HLA-A HLA-DRB1 HMGCR HNRNPA2B1 HOXC13 HOXD13 HS6ST1 HSPG2 HTRA2 IDH1 IFNAR1 IFNGR1 IGHMBP2 IGLL5 IKBKB IKZF1 IL6ST IL7R ING1 INMT IRAK1 IRF1 IRS4 ITGA6 JAK1 JAK2 JAK3 JMJD1C KANK3 KAT6A KAT6B KCNT2 KDM3B KDM5A KDM5C KEL KIF5B KIT KLF4 KLHL6 KMT2D KNTC1 KRAS L3MBTL3 LAMA2 LDB1 LILRB4 LPP LRIG3 LRP1B LRRC37A3 LTB LTBP3 LY75-CD302 MAGI2 MAML2 MAP2K7 MAP3K1 MAPK1 MB21D2 MDM4 MDN1 MED12 MEF2B MEN1 MET MGA MIA2 MLLT1 MLLT3 MSH3 MTCP1 MTMR1 MTOR MYCN MYO5A NBEA NCOA6 NCOR1 NEBL NEFH NF1 NF2 NFE2L2 NFKB2 NFKBIE NIPBL NKTR NKX2-1 NONO NPEPPS NPFFR2 NPM1 NRG1 NRP1 NSD1 NSD2 NTRK1 NUDCD2 NUMA1 NUP153 NUP210L NUP214 ODF2L PABPC1 PALM2AKAP2 PAX5 PBRM1 PCBP1 PCDH9 PCNT PDGFRA PDGFRB PEG3 PHF6 PHRF1 PIK3R1 PIM1 PLCB4 PLCG1 PML POLQ PPM1D PPM1F PPP3CA PPP6C PPT2 PRB4 PRDM2 PREX2 PRR14 PSIP1 PTCH1 PTEN PTPN11 PTPN14 PTPRT RAD21 RAD54B RAF1 RARS2 RBBP6 RBFOX2 RBM10 RBM12 RBM38 RBM43 RECQL4 RECQL5 RET REV3L RGL3 RGPD3 RGS7 RHPN2 RIPK1 RNF152 RNF43 ROCK2 RPL21 RPS3A RPS6KA3 RRAS2 RRP36 RSPH10B2 RUNX1 SELPLG SEMA4D SEPTIN9 SETBP1 SETD1B SETD2 SETDB1 SFMBT2 SGK1 SIN3A SIX1 SLIT1 SMAD3 SMAD4 SMARCA1 SMARCA2 SMARCA4 SMO SMTNL2 SOHLH2 SOS1 SP140 SPATA31E1 SSC5D STAG2 STAT3 STAT5B STAT6 STRIP2 STRN SUSD2 SUZ12 TBC1D5 TBX3 TCF12 TENT5D TEX13A TFAP4 TFG TLL1 TMPRSS7 TNC TNFAIP3 TOP1 TP53 TP53BP1 TP63 TPTE TRAF3 TRAK1 TRIM24 TRIM49C TRIP11 TRRAP TSC2 U2AF1 U2AF2 UBE2A UBR5 USP8 VAV1 VCF2 WNK1 WRN WT1 XPC XPO1 XYLT2 YLPM1 ZBTB16 ZBTB7A ZC3H12A ZC3H13 ZC3H4 ZFHX4 ZFP36L1 ZFX ZKSCAN4 ZMYM3 ZNF107 ZNF208 ZNF233 ZNF234 ZNF429 ZNF479 ZNF521 ZNF680 ZNF750 ZNF780A ZNF93
Column: pone.0264025.s007.txt--gene_name
Caption: with 85 transcripts having structures overlapping both ends of the coding sequence (Fig 2; **S7 Table**)  Z-score ≤ -1 predicted structures that overlap either start or stop codons for the indicated transcript.(TXT)  Click here for additional data file

Genes (765): A1CF ABCA12 ABCB1 ABI1 ABL1 ABL2 ACKR3 ACP3 ACSL3 ACVR1 ACVR1B ACVR2A ADGRB1 ADGRV1 AFF1 AFF3 AHNAK AIM2 AJUBA AKAP9 AKR1C3 AKR1D1 AKT1 AKT3 ALB ALK ANAPC1 ANKRD30A APC AR ARAF ARFGEF2 ARHGAP35 ARHGAP5 ARHGEF10 ARHGEF10L ARHGEF12 ARID1A ARID1B ARID2 ARID5B ARL16 ASXL1 ASXL2 ASXL3 ATF7IP ATG7 ATM ATP11A ATP2B4 ATP6V1B1 ATR ATRX AXIN1 AXIN2 B2M BACH1 BAP1 BAZ2A BCL10 BCL11A BCL11B BCL2 BCL2L12 BCL6 BCL7A BCL9 BCL9L BCLAF1 BCOR BCORL1 BCR BDP1 BIRC3 BIRC6 BMPR1A BMPR2 BOD1L1 BRAF BRCA1 BRCA2 BRD4 BRD7 BRD8 BTG1 BTG2 BTK CACNA1B CACNA1D CAMTA1 CARD11 CARS1 CASP8 CASZ1 CBFA2T3 CBFB CBL CCDC6 CCDC66 CCDC73 CCDC91 CCND1 CCND2 CCND3 CCNQ CCR7 CD58 CD70 CD79B CDC27 CDC50A CDC73 CDH1 CDH10 CDH11 CDH9 CDK12 CDK4 CDK5RAP2 CDKN1A CDKN1B CDKN2A CDX2 CEBPA CENPE CFAP58 CHD2 CHD4 CHEK2 CHIT1 CHORDC1 CIC CIITA CLIP1 CLTC CLTCL1 CMTR2 CNBD1 CNOT3 CNOT9 COL1A1 CPEB3 CR1 CREBBP CRNKL1 CRTC1 CS CSF3R CTCF CTNNB1 CTNND1 CTNND2 CUL3 CUX1 CYLD CYP2C8 CYSLTR2 DAXX DAZAP1 DBR1 DCC DCSTAMP DDB2 DDX3X DDX6 DGCR8 DHX30 DHX9 DICER1 DIS3 DLC1 DMWD DNAJB1 DNMT3A DOT1L DROSHA DTX1 DUSP16 DYRK1A EBF1 EEF1A1 EFTUD2 EGFR EGR2 EHD2 EIF1AX EIF3E EIF5B ELF3 ELF4 ELL ELN EMG1 EML4 ENPEP EOMES EP300 EPAS1 EPHA2 EPHA3 EPS15 EPS8 ERBB2 ERBB3 ERBB4 ERC1 ERCC2 ERCC3 ERF ERG ERICH6B ERRFI1 ESR1 ESRP1 ESRRA ETV4 ETV5 ETV6 EVI5L EWSR1 EXT2 EYS EZH2 FAM135B FAM174B FAM186A FAM86B2 FAM8A1 FANCA FANCC FANCD2 FANCF FAS FAT1 FAT2 FAT3 FAT4 FBLN1 FBN2 FBXO11 FBXW7 FGD5 FGFR1 FGFR2 FGFR3 FGFR4 FGFRL1 FH FHIT FLCN FLG FLT3 FLT3LG FLT4 FN1 FOXA1 FOXA2 FOXD4L1 FOXL2 FOXO1 FOXO3 FOXP1 FRAS1 FRG1 FRMD4A FUBP1 GATA2 GATA3 GLI1 GMPS GNA11 GNA13 GNAI2 GNAQ GNAS GPRIN2 GPS2 GRIN2A GTF2I H1-2 H3C2 H4C9 HEPH HERC2 HGF HIP1 HJURP HLA-A HLA-B HLA-DRB1 HMGCR HNF1A HNRNPA2B1 HNRNPM HOXA11 HOXC12 HOXD13 HRAS HS6ST1 HSP90AA1 HSP90AB1 HSPG2 HTRA2 ICE1 ID3 IDH1 IDH2 IFNGR1 IGHMBP2 IGLL5 IKBKB IKZF1 IKZF3 IL6ST IL7R ING1 INMT INO80 IRAK1 IRF1 IRF4 IRF8 IRS4 ITGA6 ITGA8 JAK1 JAK2 JAK3 JMJD1C KANK3 KAT6A KAT6B KCNT2 KDM3B KDM5A KDM5C KDM6A KDR KEAP1 KEL KIF26B KIF5B KIFC1 KIT KLF3 KLF4 KLF5 KLHL36 KLHL6 KMT2A KMT2B KMT2C KMT2D KNTC1 KRAS L3MBTL3 LAMA1 LAMA2 LARP4B LATS1 LATS2 LDB1 LIFR LILRB1 LILRB4 LOX LPAR4 LPP LRIG3 LRP1B LRRC37A3 LRRTM4 LTB LTBP3 LY75-CD302 LZTR1 MAEA MAF MAGI2 MALT1 MAML2 MAP2 MAP2K1 MAP2K4 MAP2K7 MAP3K1 MAPK1 MARK2 MAX MBD6 MCF2 MCM3AP MDM2 MDM4 MDN1 MECOM MED12 MEF2B MEN1 MET MGA MIA2 MLLT1 MLLT3 MSH3 MSH6 MSI2 MSN MTCP1 MTMR1 MTOR MYB MYC MYCN MYD88 MYH11 MYH9 MYO5A NBEA NCOA1 NCOA2 NCOA6 NCOR1 NCOR2 NEBL NEFH NF1 NF2 NFATC2 NFE2L2 NFKB2 NFKBIA NFKBIE NIN NIPBL NKTR NKX2-1 NLRC5 NLRP5 NONO NOTCH1 NOTCH2 NPEPPS NPFFR2 NPM1 NPRL2 NRAS NRG1 NRK NRP1 NSD1 NSD2 NT5C3A NTRK1 NTRK3 NUDCD2 NUMA1 NUMBL NUP153 NUP210L NUP214 NUP93 NXF1 ODF2L P2RY8 PABPC1 PAK2 PALM2AKAP2 PARP4 PAX5 PBRM1 PCBP1 PCCA PCDH17 PCDH9 PCDHA3 PCMTD1 PCNT PDE3A PDE4DIP PDGFRA PDGFRB PDPR PEG3 PFN1 PHRF1 PIK3CA PIK3CB PIK3R1 PIM1 PJA2 PKHD1L1 PLAG1 PLCB1 PLCB4 PLCG1 PLXNA2 PML PMS2 PNPLA4 POLD1 POLE POLQ POLR2A POT1 POU2F2 PPM1D PPM1F PPP2R1A PPP3CA PPP6C PPT2 PRB4 PRDM1 PRDM2 PREX1 PREX2 PRKAR1A PRKCB PRKCD PRKD2 PRR14 PRRX1 PRSS48 PRSS50 PSIP1 PSKH2 PTCH1 PTEN PTMA PTPN11 PTPN13 PTPN14 PTPN6 PTPRB PTPRC PTPRD PTPRK PTPRT QKI RABEP1 RAC1 RAD21 RAD54B RAF1 RALGDS RANBP2 RAP1GDS1 RARA RARS2 RASA1 RASA2 RB1 RBBP6 RBFOX1 RBFOX2 RBM10 RBM12 RBM15 RBM38 RBM39 RBM43 RBMX RECQL4 RECQL5 RELA RELN RET REV3L RGL3 RGPD3 RGS7 RHOA RHOB RHPN2 RIMS1 RIPK1 RNF152 RNF213 RNF43 RNF6 ROCK2 RPL10 RPL21 RPL22 RPL5 RPS3A RPS6KA3 RRAGC RRAS2 RRP36 RSPH10B2 RUNX1 RUNX1T1 RXRA SALL4 SATB1 SCN9A SDC4 SELPLG SEMA4D SEPTIN9 SET SETBP1 SETD1B SETD2 SETDB1 SF3B1 SF3B2 SFMBT2 SGK1 SH2B3 SHROOM3 SIN3A SIRPA SIX1 SLC45A3 SLIT1 SMAD2 SMAD3 SMAD4 SMARCA1 SMARCA2 SMARCA4 SMARCB1 SMARCD1 SMC1A SMO SMTNL2 SOHLH2 SON SOS1 SOX21 SOX9 SP140 SPEN SPOP SPTAN1 SRGAP3 SRSF2 SSC5D STAG2 STAT3 STAT5B STAT6 STIL STK11 STRIP2 STRN SUSD2 SUZ12 TAOK1 TBC1D5 TBL1XR1 TBX3 TCF12 TCF4 TCF7L1 TCF7L2 TCHH TCIRG1 TEAD3 TEC TENT5C TET1 TET2 TFAP4 TFG TGFBR2 TGIF1 THSD7B TLE1 TLL1 TMPRSS13 TMPRSS15 TNC TNFAIP3 TNFRSF10C TNFRSF11A TNFRSF14 TOP1 TOP2A TP53 TP53BP1 TP63 TRAF3 TRAK1 TRIM24 TRIM33 TRIM49C TRIP11 TRRAP TSC1 TSC2 TTK TYRO3 U2AF1 U2AF2 UBE2A UBE2D2 UBR5 UBXN11 UGT2B17 USH2A USP28 USP44 USP6 USP8 USP9X VAV1 VCF2 VHL WAS WBP1 WDR45 WHR1 WNK1 WNK2 WNK4 WRN WT1 XPC XPO1 XYLT2 YLPM1 ZBTB16 ZBTB20 ZBTB7A ZBTB7B ZC3H12A ZC3H13 ZC3H18 ZC3H4 ZCRB1 ZEB1 ZFHX3 ZFHX4 ZFP36L1 ZFX ZIC4 ZKSCAN4 ZMYM3 ZNF107 ZNF14 ZNF148 ZNF165 ZNF208 ZNF233 ZNF234 ZNF280D ZNF292 ZNF429 ZNF430 ZNF521 ZNF608 ZNF626 ZNF680 ZNF721 ZNF780A ZNF804B ZNF814 ZNF93 ZNRF3 ZRSR2 ZZEF1
Column: pone.0264025.s004.txt--gene_name
Caption: COSMIC non-coding mutations (v93; [21]) within the sequences of CD-1 predicted structures (S3 and **S4**)  COSMIC non-coding variants mapped to z-score ≤ -1 cancer driver sequences.(TXT)  Click here for additional data file

Paper: PMC8880891
